Paper: PMC3131452
Gene lists read by software from the paper's tables and supplementary files (Rummagene). Names were converted to human gene symbols, whatever the organism studied; row order is not kept.

Column: v1.xml-Table_3-Gene_Symbols
Genes (9): CDC50A CDKN2A CHD9 ETV6 GNA13 HLA-DQA1 PLEKHA8 SEC63 TOX
